Paper: PMC12110618
Gene lists read by software from the paper's tables and supplementary files (Rummagene). Names were converted to human gene symbols, whatever the organism studied; row order is not kept.

Column: cells-14-00694.nxml-Table_1-Gen
Genes (10): SCN10A OPRK1 PDYN POMC OPRM1 TRPV1 TRPM8 PENK TRPA1 TRPV4
